Gene lists read by software from the paper's tables and supplementary files (Rummagene). Names were converted to human gene symbols, whatever the organism studied; row order is not kept.

Genes (13): SETD2, BRCA1, BARD1, ESR1, BRCA2, FGFR4, GNAQ, NOTCH2, PTCH1, PRKCI, ROS1, CREBBP, TP53
Column: mco-15-01-02305.nxml--Gene_name
Caption: The tumor DNA contained 19 variants in 13 of the 114 cancer-related genes (**Table II**)  Genomic findings for the tumor and blood of the patient, obtained using the NCC Oncopanel System TestBARD1SETD2ROS1GNAQTP53BRCA1FGFR4NOTCH2PRKCIESR1PTCH1BRCA2CREBBP

Paper: PMC8165691
